Paper: PMC12297225
Gene lists read by software from the paper's tables and supplementary files (Rummagene). Names were converted to human gene symbols, whatever the organism studied; row order is not kept.

Column: 41419_2025_7887_MOESM1_ESM.pdf-7-FLT3
Genes (7): FGFR4 KIT FGFR1 BRAF KDR FGFR3 FGFR2

Column: 41419_2025_7887_MOESM1_ESM.pdf-8-Genes
Genes (20): SEMA3C CD47 GPRC5A FLNC PAPPA RAB27B BIRC3 SLPI LUM ANXA1 RBMS3 CDC42EP3 HK1 AXL COL12A1 MYOF TGFB2 FSTL1 EXPH5 CAV1

Column: 41419_2025_7887_MOESM2_ESM.xlsx-Huh7_vsSR1SR2_FDR1e-10_medcente-List_of_differentially_expressed_genes_in_Huh-7_parental_and_sorafenib_resistant_Huh-7_SR1_and_Huh-7_SR2_cells
Genes (1628): ADAM33 CLDN6 ST3GAL6 MCUB IGFBP2 C3AR1 ZNF883 ZFPM1 TMPRSS7 CHRM1 ITGB6 PRKCZ FUT6 BOC HSPB7 LOX FOXO6 COXFA4L3 BMPR1B ADAMTS18 CYB561 CAMK2A PDE1A FNDC1 SYTL2 ARHGAP42 GEM ASPHD2 FRAT1 RASGRP1 KLF17 AQP10 SFN NWD2 WFDC3 APBA2 ACKR2 PSMB9 HYAL4 LPAR5 LHX6 IGSF8 FTCDNL1 CCN4 SLC9A5 DUSP4 FSTL4 SAMD9L CYP2J2 HBEGF PTPRR CAV1 DET1 NPAS1 DCAF12L2 ADGRG5 TGM4 SYP PLPP4 TUBB4A RHOU SEMA5B EPS8L1 S100Z PLEKHG4 DENND1C MYL4 KCNJ6 CYBRD1 CR2 RHOH FOXL2NB ARMC12 ZNF185 DPYSL4 CXXC4 MISP ENDOD1 S100A9 TPD52L1 CSF3R EVL ERLN SLC26A1 CDA IGFBP7 HTR2C GADL1 CAMKK1 PAPPA2 EYA1 PIP5KL1 KCTD19 SLC27A5 TXLNB MYH15 LDAF1 ANGPTL2 PADI2 L1CAM COP1 SLC16A12 ABR C8orf88 FCMR SLC13A3 SYN2 NTF3 COTL1 MLKL SYTL4 UCN2 LIPC TMEM200C ARHGEF33 CGB8 SLC6A8 FAIM2 AMPH NEXN OAS1 PAPLN CPA2 OSBP2 BANK1 TP73 SEMA4A ZNF844 SLC16A4 ABCB10 TRANK1 FHOD3 CACNA1C FYB2 HK1 EPB41L3 IFI44L DUOXA2 SERPINA11 MPV17L RCN3 SLCO4C1 HUNK FLG NKX6-1 KLHL30 NOG TNFAIP6 UPK3B SELENOP PON1 SULT1C4 ABCG5 APOH TMEM255A FMNL1 PRDM6 SLPI PCDHGA3 TLX2 SCN7A TEX14 CD248 UBE2E2 UTS2R ANKRD1 ADGRD1 SLAMF8 APELA WNK2 DGKE TSPAN15 MEGF6 CORO2B ITGA9 LGI2 GREB1L SALL1 LRRC36 RGS5 TMED8 COL12A1 ZNF85 SNORC CYTH3 P4HA3 OLFML2A FHL1 PLS1 ARTN MFGE8 CBY2 SULF1 PRSS35 CTHRC1 ANGPTL7 CASP5 WEE2 TSPAN2 APOC1 CSRP3 SLC28A3 MDGA1 S1PR5 TMEM45B TGFB3 PDP1 NFATC4 SLC51B XDH SNX32 PLXND1 GBP1 GPR35 NQO1 TMEM158 SLC27A1 GNG11 C10orf67 ST8SIA1 MEFV ADAMTS19 ZNF391 HLA-B CNTNAP2 CASQ1 RBP7 GCNT3 LHX2 SLC25A27 PKD1L1 TMEM176A ZNF423 CTBP2 DKKL1 HHLA2 ZNF438 CILP GCNT4 RAET1E ALDH3A1 RAB27A CHRNB3 CPEB1 COLEC12 ENPP3 TTLL7 CDHR2 SORCS2 RCSD1 BMP6 JPH2 TLR6 RAB27B IL11 GCKR IL6 TM4SF4 SLC2A10 EDNRB KSR2 AFAP1L2 PROZ KRT86 PDZK1IP1 SELENOM GBP3 CCN5 MATN2 ENHO TAGLN BATF3 MELTF IRAG1 BMX RFTN1 MYL1 ARHGAP6 MYRF ACTBL2 BNC2 SLC13A5 CCDC152 TUB GIPC2 FGF18 KCNS3 NINJ2 TNFRSF25 ZNF470 DENND2D SYNPO2L PPP1R1A IL1B C1orf21 BCL2 KIF26B PSD4 TRIB2 ADRA1D HAPLN3 F11 DLGAP1 KRT34 ZNF585B PPM1N MTNR1A ADORA2B AZIN2 ANOS1 ZNF467 SLA POPDC1 S1PR3 OGFRL1 SH3PXD2A TMEM130 IFI16 HNF1B LMOD1 ASPA PODXL HSPB2 LOXL2 PTGES3L-AARSD1 ABTB3 ABCG2 PAPPA VGF TMPRSS6 MYH14 NOTCH1 RIN1 HHAT MVB12A SDC1 TRIM38 DHRS9 ITLN1 VILL IGFBP4 NRP2 DUOX2 TTLL2 SSPN WDR86 VDR ERN2 GLUL SYCP3 LRRIQ3 MOXD1 RGS11 DPYSL3 NKAIN2 GRHL1 SULT2A1 STS KLRC3 GAD1 RASD1 CD14 DPPA2 PFKP REPS2 SERPING1 HTR1B LYPD6 AMPD3 SUCO PWWP3B CPNE4 TRIM46 SCTR TPPP3 SERPINA10 GPRC5B IL23R ARHGAP22 CDH6 CSRNP3 MYOZ2 MMP3 SYPL2 FKBP5 NLRC5 PLIN5 DENND2A SVOP SPON1 PTPRD LRRC37A3 CALHM5 SLC26A9 NYNRIN PTGS2 EMC10 ETV4 GPC2 LEFTY1 GNG2 ABCA8 C1QTNF1 ATOH8 LYPD1 CSF2 EVA1A ADGRF4 CYFIP2 ASB2 SERPINB8 MBNL3 MSI1 HAMP MCAM MCF2L2 ARHGAP31 P4HTM ADCY10 TNF KCTD16 C3orf52 EGF ADAP2 IGFBP5 RLN2 HPD ITGBL1 SEC16B IQGAP2 TNS1 NTN5 VEGFC PPFIA4 NT5M TNS2 WNK3 HTR1F SERTAD4 SMARCA2 ITGA10 MB21D2 LRRK2 ZNF347 SYT17 SLC22A31 COLGALT2 HDGFL3 SPANXB1 SGMS2 P3H3 TTC22 AVPR1A ANKRD34A GALC PI3 FIBCD1 NPNT EMP3 STAC LRRC17 STK32A DYNC2H1 ACY1 TTYH3 TRABD2B CLDN7 TTC9 VGLL3 MFSD2A CYTH4 SMCO3 KCNQ1 SUSD5 IL20RA ITGB2 FAM3B ZC3H12B NOX1 FLT1 CYP17A1 ROPN1L FMN1 VIPR1 ZFP57 COL10A1 LIMCH1 IL34 SMAD9 SPOCD1 ERVFRD-1 STEAP1B DCBLD2 WDR93 FRMD3 PPP1R3G COL13A1 CHI3L2 APOD KIF3C DAPK2 UNC5C LEAP2 ZNF469 KCNK6 HPSE ACKR3 ALDH1A2 FMO1 MID2 MN1 CRYAB CRB3 C2 ERBB4 CLDN19 FGF9 CD3D CYP2A7 STRA6 GPSM3 GFRA3 SRGAP2B LTBP4 HMGCS1 PRR5L C8B TPTE2 MYL3 SLC37A2 TEAD2 TAP1 CDK5R1 SNAI2 EMP1 TREH DNALI1 DDX60 IDS BEX1 MYOZ1 RAB7B IFITM10 NAGS NCALD CCDC80 CAPN2 RND2 MMP7 KCNH2 SLC1A1 BGN MLF1 F2 GNB4 ANTXR1 RFTN2 TRPM2 ULBP2 DAB1 RIPOR3 TBX4 S100A2 C1QL4 SLFNL1 SLC27A2 SLC16A9 SEMA3D P2RY1 AMN HSPA2 TBX18 COL17A1 SLC45A1 LAPTM5 CYP39A1 NKX3-2 GUCY1A2 FHIP1A PODN B3GNT7 COL14A1 KPNA7 RIPOR2 COL24A1 HAS2 CRB1 DHRS2 MYO18A TMEM185A SNCA GABRB1 LRRN2 NR1H4 CPNE7 ENAM CDH17 RTL9 PTPRB CYP27C1 MYO16 HS3ST5 NEURL1B FAM53A ZNF439 NRGN CACNA2D4 KCNN4 LGR4 TSPAN1 OSCP1 TBXA2R SVOPL GATA4 RRAS PPP1R42 UNC13C CARD6 GPLD1 C2orf81 TAC3 NTS SLC43A1 CMYA5 ESRRG GLI2 ONECUT1 C6orf141 ITGB3 STX11 DLX1 SYT12 PIP5K1B SMIM31 SCARA3 BCO2 ARHGAP10 CLSTN2 IL7R METTL27 ZCCHC18 CKM HSPA6 RORC UGT2B17 SPINK13 AXL HRNR CBR3 SPEG GREB1 CNN1 ANKRD2 CCDC85A KLRC4 GLIPR1 SOX18 SHOX2 PDK1 APOBEC3B FST FMO2 LYPD6B EDIL3 SPANXN3 ENPP5 GPC3 SLC17A1 PDGFRB LIF BCL2L14 AIF1L CDC42BPG SCG5 ABCD2 FHL2 DNAAF4 ARHGDIB TCEA2 FGF1 FRMD5 ANGPTL4 KIFAP3 OAS3 UNC13D RNF186 GRIN2A PERM1 SLC2A3 GBP2 A1CF PSTK CLU OLFML1 COL4A3 COL4A1 ARSJ TCEAL3 PTPRH FSD1 LY96 SVEP1 SRGAP1 STEAP4 PLCD3 LGALS3BP ELOVL3 ADAMTS7 KRABD1 PCOLCE BTN1A1 BSPRY VASH1 CPA6 TSPO LTBP2 CDC50B FTCD PPBP ADAM19 MYO1D DMBX1 ABCC9 PAQR9 MBOAT4 KRT23 SOWAHA LYSMD2 GMPR SPX CES1 ACP5 PAQR5 DSE EPHB2 GUCA2A CSPG5 CYP26A1 RBM23 DKK3 TRIM29 RBP5 PCDH10 SLC15A1 PLA2R1 PEBP4 RBP1 AKAP7 SMIM1 C5AR1 SYTL3 TNNC1 SLC25A18 A4GALT SLC17A4 ACE2 COLEC10 BIRC7 FAXDC2 NECAB2 SLC16A10 SLC4A8 PTGES ITLN2 CFAP91 RIMKLA PAK5 TAF4B SHOC1 CLIC5 SPHK1 ASB5 CCRL2 COL16A1 NFASC PRUNE2 FGF19 SPMAP2L LRRTM3 INPP4B MMP10 PRSS23 XKRX LY75 DKK2 AFF3 MUC3A PPM1J PSD2 BMERB1 COL6A3 RNF182 CATIP IQSEC2 SYNC AHRR ROBO3 UGT2A3 IP6K3 NECAB1 ISL1 GALNT3 TM4SF20 CRB2 LGALS1 LHFPL6 ADORA1 ZNF433 CDH23 FANK1 OAF FRRS1 KLRC2 DNAH11 SYNE3 KCNJ4 METRNL BDKRB1 CAPN9 L3MBTL4 UCN3 PTGES3L SNPH DGKI LBX1 FSTL1 SLITRK3 ZNF385C TIPARP CABCOCO1 ISYNA1 ARMC3 INHBA ELFN1 SP8 DUSP23 BTBD19 KRT19 RASSF2 PDE3A KCNK3 FIGNL2 EMID1 RASD2 NEBL THSD7B ATAT1 LIPH ARHGAP45 GALNT6 ERAP2 FBXO32 MYO3B ECM1 DNAH7 IL15RA IL17RB VSIG1 TUSC3 ADCY5 GBP5 TGFB1I1 CFAP54 COL3A1 EHD2 HEPACAM2 NIBAN2 PEAR1 CLCNKB LAYN GALNT5 EHD3 ADAM18 TAGLN3 HTRA1 TSLP FOXS1 TNFRSF9 DOCK3 FAM167A HOMER2 VSIG8 ATP8B4 P2RX1 UCN PCED1B SOCS2 SCN3B SVIL ACADL FCER1A SBSPON NPR3 ADGRB2 TMEM98 HOGA1 PRG4 KCNJ8 NKAIN4 FRMD1 TIMP1 JOSD2 ARHGAP28 TMOD1 IL21R KRT81 CHST6 DNAJC12 PIWIL2 P3H2 NAT8 RASGRF1 CCDC42 NPAS4 CDC42EP3 ATP2C2 MGP SLC22A3 SH3BP5 ART4 HEPH DNAAF11 CALHM6 PDE4B MUC12 CD163L1 GSTA1 FOXL2 RETREG1 LRRC15 SLC22A4 PLEKHG1 LAMB3 SEMA6D MASP1 LEFTY2 LRRIQ1 GBGT1 TMEM86B MAP7D3 TMEM35A HOXD13 PLAAT4 ST6GALNAC6 PLEKHB1 SLC4A3 NTN1 SLC7A4 COL9A3 SCD5 SLC15A5 TMPRSS2 MYCBPAP TGFB2 ARL4C HTR7 SPARC CXCR4 FOXJ1 URAD G0S2 INSL4 NACAD MYBPC3 CNTN4 CDH16 GLP2R PLAU NPW MDK LGALS9 GPC4 ANXA8 TP53I11 PRDM8 AHNAK PPP2R5B ARRDC4 LEF1 BHLHA15 FAM181B CLDN23 ILDR2 MCTP1 TAX1BP3 CPN1 HRH1 CKMT1A SERPINA4 GAP43 IL18R1 TAF7L P2RY8 CCDC9B LDB3 C12orf42 SLC16A6 EGLN3 RIN2 KIAA1755 RPS6KA5 TNR COL11A1 SEMA6B TMEM71 ELK3 CFAP251 TLR4 MARK1 PCYT1B PIK3IP1 PNMA8B C6orf132 APLP1 RAB9B KRT7 LPAR6 LAMC2 BDKRB2 CFAP57 WNT11 HIVEP3 PTPRE CHST11 SPTSSB GPR34 COL4A6 SAMD14 SLC27A3 S100A4 ZNF365 CACNA1H LIMS2 DIPK2A DPYD PTX3 KIAA1549L OLFM2 GNG12 GGTA1 CARD16 PKD1L2 MAPK10 RUNX2 UGT2B15 ARHGEF17 GUCY1B1 KLHL26 PDX1 PLSCR4 ATP1A2 RNF144B MYBPHL C4orf36 DENND3 FOXF2 DYNLRB2 BDNF LFNG CTSS NPC1L1 RHBG NOS2 PLEKHG6 PDZD4 CYSTM1 PTGER4 FBLN7 ALDOC KLHL41 IFI44 GPC1 MFAP2 TM6SF1 RBM20 SLC7A10 SLC1A3 PIPOX MALL NPPB TIMP2 SLC4A4 KRT80 IGFN1 OTOGL IER5L OLFML3 PLAT TRIM17 XIRP1 FOXG1 ST6GALNAC1 BRINP3 XIRP2 SEMA3C SPTBN5 MDFI MICAL2 OR12D2 DRC10 IPCEF1 NIPAL4 CPED1 RASGRP3 SHISA9 MPP4 MAGEB2 GDF7 TMEM163 DNAJC6 TCAF2 CFAP221 GPR37L1 LRATD2 TMEM220 RAD21L1 ID4 AMOT DIO3 SLC7A8 NCF2 WNT4 DSTYK IL24 BMP8A SLC22A17 TLR3 RAB11FIP4 MB FAM20A ATOSB GLUD2 H1-4 MAT1A RGS22 S100A3 PRAG1 SIGIRR ANXA8L1 CD74 NXPH2 NR1I2 ENTPD2 LRP2 FBN1 CD3E ACY3 ENPP7 TNNT1 DDR1 FBXL7 CCDC74B LOXL1 CALB2 AKT3 ATP1A4 PCDH9 TMEM200A LHX9 TBX2 KLF15 ABCA6 KCNK13 PTGDS MAB21L1 CALHM4 CPA5 CHRM3 UST USP2 ATP7B BEAN1 DISP2 GCH1 CDK15 ABCA3 RAB20 CPA4 PHYHIPL MYPN HSPA12A ALOX5AP TFF2 PPP1R36 CLTRN JAM2 HFM1 SLC3A1 GCOM1 KIF17 SLC7A7 COL4A4 IRAG2 TENM2 ANO9 TRIM71 GYS2 CD82 ONECUT2 DNER ATP6V0A4 NAV1 ESAM TNC UPK1B SPINT2 GPR183 RGS4 PHLDA3 NEK11 FXYD5 CCL28 ZEB2 SLC28A2 ANXA1 CER1 MYLK3 GUCY1A1 PLXNA4 B4GALNT2 EFCC1 THSD1 NTN4 EPSTI1 TNFAIP8 TCHH EFEMP1 GLP1R SLC30A2 LUM SLC15A3 ZNF878 SEMA3F SRSF12 MYOF PLCL2 HCN4 CYP24A1 CLIC6 CNTN5 ZIC4 USH2A PDE6A CDKN1C CAMK1D CD274 COL26A1 FMO5 C1orf105 RGS9 NPY4R SLC22A10 HIP1 VWA5B2 KCNS1 LRRN4 MORN5 KDF1 STK32C BATF MITF MARCO EGFLAM TXNDC2 EFHD1 NRXN3 CA9 UNC93A COL2A1 CMKLR2 CACNA1B CLDN4 SLC5A2 GLI1 ELFN2 BBOX1 NANOS3 BMP1 ZIK1 DNAH5 FCGR2B CYP2S1 PAMR1 ZNF626 CSDC2 GJA3 KCNC1 PDE5A MYO18B HTRA3 ZNF331 ABCB4 ZNF462 ME3 KCNH5 EFNA5 VEPH1 FCGRT SLC26A7 SPATC1 MATN3 RORB MUC1 SUN3 CRIP2 RFPL4B TRIM16 MMP1 LMTK1 DCLK3 TMEFF2 ANKRD6 ZFP28 ABCB5 SH3TC2 EPPK1 CADM1 TMEM72 KCNH1 VANGL2 SNCB CRLF1 FOXE1 ADTRP SYTL5 ST6GALNAC3 NRAP OAS2 LHX8 F2RL2 RGS10 CDKN1A KCNJ16 PIP4P2 CA8 ITGAM C3orf80 NALF1 ST6GALNAC5 NR4A2 CATSPERT SPTB CPLX1 PDGFB TMEM272 DNM1 RNF130 CCDC160 ACSL4 VSIG2 PRAP1 PNMA8A ORAI2 SYNE1 OLAH HMCN2 ANKRD18B IGFL2 PLA2G2A CCR1 PLA2G4C ZNF630 CRIP1 SLC26A4 VSTM2L NGFR HS3ST1 CACNG4 MBNL1 PTGER2 FLNC CCDC141 MOB3B OSMR ARAP3 RRAD ITGA4 MYOM3 POU5F1B DAAM2 SH3RF3 DUOXA1 AHNAK2 MILR1 ENTREP2 PGR SACK1B LTB CRYBB2 ODAPH BICDL1 NNMT DIO2 DACT1 APOBEC3C WNT5B TNFRSF10C EBI3 PLTP PLEKHS1 IFT27 QPCT S100A6 AGAP2 COL1A1 GPR176 FRMPD3 PCDHB7 DPF3 GPRC5A TMEM25 LIN7B ARHGEF6 PLAUR TDRD10 DOCK8 CLCF1 RAC2 NR2E1 ADH4 FSCN1 SLC25A12 CFAP45 ARHGAP40 SLC5A12 PARM1 GAL GPR55 PLEK2 TRIM54 PPL TREML1 TMCC2 SCT PRLR REC114 CD7 TP63 TMEM221 MMP24 FBLN2 SLC4A9 CACNB3 PPP1R14C SPATA12 PHYHD1 ROS1 MAMDC2 FOLR1 MAGEA8 ZNF860 TMEM40 MAP3K5 SI FBN2 TENM3 ITGA3 ACTG2 HIC1 NAA11 IFITM2 SCN11A HOXB7 ZG16B EDN2 PRDM12 KCNA7 MYZAP FZD6 MAML2 CDCP1 TESMIN ACTC1 TUFT1 PLAC8 CLIC2 GLIPR2 SMPD3 SP9 LHX1 ATL1 FZD9 FMOD PEA15 RBMS3 EXPH5 B4GALNT4 FABP6 SLC35F2 SAMD9 NLRP9 COL7A1 GFY COL6A2 PRDM16 GGT5 APBB1IP CUX2 CYP21A2 SMTNL2 SLFN5 CAPS2 LRRC32 ARSI SRPX2 CD47 MSR1 CPD PROC ZNF486 NOTCH3 PTGFR MAP2 SLAMF7 MRC2 RFX6 FAP MBOAT2 TMEM229A KLB CCDC74A CADM2 GABRA4 PLCB4 CCR5 ESR1 EMB HLF SYNDIG1L PCDH17 ACOT12 CHI3L1 PECAM1 SPACDR TMEM176B FAM43B GRIK4 NXN AKAP5 CD44 C1QTNF2 MCHR1 BEND7 CYP2B6 SEMA3E FMNL3 UGT3A1 NXPH3 ZNF382 CCL25 LGI3 SP6 ETS1 CD80 APOL1 RFPL4A BMP8B FOSL1 GRM3 NMRK2 SULT1E1 MAGEA11 ERMN CASP1 FAM131C LUZP2 ISM2 DLL1 NCAM2 ABCB1 TTPA SP140 NAV3 MICA ILDR1 NFE2 STON1 CFAP58 IGSF9 DPEP1 ADAMTS6 FAT3 GOLGA8N CATSPER1 HSD11B2 MYCN ADGRG1 BTN2A2 ADAMTS10 DLX2 LIN7A CRABP2 FAM131B LARGE2 SLAMF1 RAB3C SNAP91 SLCO2A1 TSPAN11 BRME1 TUBA4B VPS37D C6orf58 GFPT2 ADGRA2 MAPK4 BRSK2 BIRC3 SLC7A14 ALPI GLT8D2 CHRNA9 ASPNAT PNCK AMZ1 HACD1 ZC4H2 GPR161 THRB CTAGE8 FILIP1 SLAMF9 B3GNT9 IL2RG PTH2R FOXD1 TMC3 KCNH8
